Paper: PMC3852103
Gene lists read by software from the paper's tables and supplementary files (Rummagene). Names were converted to human gene symbols, whatever the organism studied; row order is not kept.

Column: 1752-0509-7-S3-S6-S6.xls-Sheet1-Unnamed_1
Caption: counts of corresponding genes in each potential pathway can be found in Additional file **6**  Additional file 6Citation counts of corresponding genes of each potential GeneGO pathway. Citation count was calculated by searching PubMed in the fields of title and abstract, this may change with the update of PubMed  Click here for file
Genes (45): AKT2, BDNF, CACNA1C, CALM1, CALM3, CARM1, CBL, CCND1, CREBBP, CSNK1G1, CSNK1G3, DYRK1A, DYRK2, EIF4E, ELK1, ESR1, HDAC4, IGF1, IGF1R, INSR, IRS2, KAT2B, MAP2K1, MAP3K1, MAP3K3, MAPK1, MEF2D, NCOA1, NCOA2, NGFR, NTRK2, NTRK3, PDPK1, PIK3R1, PIK3R3, PPP1CB, PPP3CA, PPP3R1, PTEN, PTPN11, RPS6KA1, SORT1, SOS1, SOS2, XIAP

Column: 1752-0509-7-S3-S6-S6.xls-Sheet1-Unnamed_5
Genes (52): ACVR1B, ACVR2A, ACVR2B, ADCY1, AKT2, BCL2, BDNF, CALM1, CALM3, CAMK2G, CBL, CCND1, CCND2, CREBBP, DLX1, EIF4E, ELK1, ETS1, FOXO1, FOXO3, GNG12, GRIA2, GRIA3, GRIA4, H3-3B, IGF1, IGF1R, INSR, IRS2, LEMD3, MAP2K1, MAP2K4, MAP3K1, MAPK1, MCL1, MECOM, PARD6B, PDPK1, PIK3R1, PIK3R3, PLCB1, PRKCE, PRKG1, PTEN, RPS6KA1, RPS6KA3, RYR2, SMAD2, SMAD7, SOS1, SOS2, TSC1

Column: 1752-0509-7-S3-S6-S1.xls-Sheet1-Unnamed_2
Caption: both TargetScan database and our integrative prediction (see methods section for detail). Additional file **1**  Additional file 1Entrez IDs and Official Symbols of targeting genes for DE-miRNAs of each datasets  Click here for file
Genes (719): ABCA1, ABHD2, ABHD5, ABR, ACADVL, ACVR1B, ADAMTS5, ADAMTS9, ADAT2, ADCY1, ADCY9, ADD3, ADGRL1, ADGRL2, ADGRL3, AFF2, AFF4, AGFG2, AGO1, AGPAT3, AGPAT5, AKAP12, AKAP13, AKAP19, ALG9, ALPK1, AMMECR1, AMMECR1L, ANTXR2, AP1M2, AP2M1, APC, APOLD1, ARFGEF3, ARHGAP20, ARHGEF17, ARHGEF4, ARID5B, ARMC1, ARRB1, ASCC2, ASF1B, ASPNAT, ASPRV1, ATP2B1, ATP2B2, ATP7A, ATP8A2, ATRN, ATXN1, AZIN1, B4GALT1, BCL11B, BCL2L11, BFSP2, BICRAL, BMI1, BRF2, BSN, BTBD9, BTG2, C1GALT1, C1orf21, C3orf62, C5orf15, C6orf62, CACFD1, CADM1, CADM3, CAMTA1, CAND2, CAPN1, CARNMT1, CASKIN1, CBFA2T2, CBLN4, CCDC112, CCN2, CCNB1, CCND2, CCND3, CD47, CDC14B, CDIP1, CDV3, CEBPG, CEMIP, CEP170, CEP43, CFAP77, CGGBP1, CHD1, CHIC1, CHODL, CHRM3, CHST1, CHST12, CHST3, CHSY1, CLDN1, CLIC1, CMPK1, CMTR2, CNBP, CNNM1, COL6A5, COL8A2, CPEB3, CPEB4, CPNE3, CPNE5, CPOX, CPPED1, CPSF7, CREBBP, CRISPLD1, CRISPLD2, CSPP1, CTIF, CTNNB1, CTNS, CUL4B, CUL5, CYP2E1, CYP2U1, DAAM2, DAP, DCAF12, DCLK1, DCP1A, DCTN2, DCX, DDX52, DDX6, DENND10, DENND11, DENND5B, DGAT2, DHDDS, DIAPH2, DICER1, DIP2B, DIRAS2, DKK1, DLX6, DNAJB12, DNM2, DPY19L2, DRAM1, DRP2, DUSP3, DYRK1A, E2F1, EBF1, ECE1, EDEM1, EDN1, EEA1, EFEMP1, EFHC1, EFNA3, EFR3A, EGR3, EIF4G2, ELAVL1, ELAVL2, ELF2, ELK3, EPHA10, EPHA3, ETNPPL, ETS1, EYA4, F12, FAM120C, FAM133A, FAM219A, FAM219B, FAM53A, FAM53B, FAM78A, FBXO31, FBXW4, FCHO2, FGD5, FHIP1A, FIGNL2, FKBP5, FLOT2, FMNL2, FNBP4, FNDC3A, FNIP2, FOXF2, FOXJ2, FOXO4, FOXP2, FPGS, FRAS1, FRK, FRMD4B, FRMD8, FSTL3, FUBP1, FXR1, FXR2, FZD4, GAB3, GALNT12, GALNT9, GAPVD1, GARRE1, GCLM, GDAP1L1, GDAP2, GDF6, GIGYF2, GJA3, GJC1, GLS, GNG12, GNS, GPA33, GPAM, GPCPD1, GPHN, GPR3, GPR88, GRB10, GRID1, GRIN2B, GSE1, GTPBP4, HAPSTR1, HBEGF, HDAC4, HDAC5, HIC1, HIP1, HLCS, HMGXB4, HOXA3, HPCAL4, HS1BP3, HTR1D, HYCC1, ICE1, ICE2, ID2, IGF1R, IGF2BP1, IKZF3, IL17RD, INO80D, INPP5B, INSR, IP6K1, ITGA7, ITGAL, ITM2C, ITPK1, ITPR3, ITPRIP, JAG2, JCAD, JDP2, JMY, JOSD1, JPH3, KANK2, KANSL1, KAT2B, KATNAL1, KCMF1, KCNA6, KCND1, KCNJ2, KDELR2, KDM5C, KIAA0753, KIAA1191, KIAA1549, KIF16B, KIF1B, KIF26B, KITLG, KLF13, KLHDC8B, KLHL17, KLHL32, KPNA1, KSR1, LAMC1, LAPTM5, LCLAT1, LCOR, LCP1, LDLRAD4, LEMD3, LINGO2, LMO3, LMOD3, LNX2, LRCH4, LRFN1, LRP4, LRP6, LRP8, LRRC1, LRRC15, LSM5, LTN1, LYN, MACF1, MAML1, MAN1A2, MAP1B, MAP2K4, MAP3K1, MAP3K19, MAP3K2, MAP3K20, MAPK1, MAPK10, MAPRE2, MAPRE3, MARCKS, MARK1, MATCAP1, MAU2, MCPH1, MCU, MECOM, MED13, MED17, MEF2D, MFSD11, MGAM, MICALL1, MICOS10, MID1, MLLT1, MLXIP, MMD2, MPZL1, MRPS25, MSI2, MSL2, MTCH1, MTDH, MTF1, MTMR10, MTSS2, MYOD1, MYORG, MYRF, MYT1L, N4BP3, NAA30, NAPEPLD, NAV1, NCEH1, NCOA1, NCOA7, NDST1, NECTIN2, NEGR1, NEMP1, NFAT5, NFE2L1, NFYA, NHLH1, NKAIN1, NKAP, NKRF, NKTR, NMT1, NODAL, NPAT, NR2C2, NR3C1, NR3C2, NRIP1, NRP1, NSG1, NT5C2, NT5DC3, NTRK2, NTRK3, NUDT11, NUFIP2, NUMA1, OGFOD3, OLFM3, ONECUT2, ORC2, ORC5, OSBP2, OSBPL10, OSBPL11, OSBPL3, OSER1, OTUD3, OXSR1, P4HA1, PAPSS2, PAQR9, PARP16, PARP8, PARP9, PAX2, PBX3, PCDH11Y, PCDH17, PCDH8, PCDH9, PCDHA11, PCDHA12, PCDHA2, PCDHA3, PCDHA5, PCDHA7, PCGF2, PCGF5, PCSK1, PDCD4, PDCD7, PDE10A, PDE4D, PDE5A, PDK1, PDLIM5, PDS5A, PEA15, PEAK1, PGAP1, PGF, PGRMC1, PHC2, PHC3, PHF21A, PHLPP2, PICALM, PIP4K2C, PLAG1, PLCB1, PLCL2, PLCXD3, PLEKHF1, PLEKHH2, PLP2, PNN, POLN, PPARA, PPM1B, PPP1R16B, PPP1R1B, PPP6R2, PRB3, PRICKLE4, PRKAB2, PRKAG2, PROSER2, PRPF38B, PRPF4, PRRC2B, PRRT2, PRRX1, PRTFDC1, PSD3, PTBP3, PTGER3, PTGFR, PTK2, PUM2, PUS7, PXT1, QKI, QNG1, QSER1, RAB22A, RAB30, RAB3D, RAD1, RAD23B, RAD9A, RAI2, RALA, RALGDS, RANBP3, RAP1A, RAP2A, RAP2B, RAPGEF1, RAPGEF5, RASL11B, RAVER2, RBM33, RBMS1, RC3H1, RCAN1, RCC2, RDH10, REEP1, RETREG1, RFWD3, RFX1, RGS20, RHOU, RIC8B, RIMKLA, RIMOC1, RIMS3, RNF126, RNF180, RNF213, RPA4, RPS6KA1, RPS6KA4, RSBN1, RTL8C, RXRA, RYK, RYR2, S100B, SACM1L, SAMD12, SAMD4B, SAMTOR, SAP30L, SASH1, SCG3, SCML4, SCN4B, SCN5A, SCN7A, SCRT1, SDR16C5, SEC62, SEMA3A, SEMA5A, SENP6, SEPTIN10, SERTAD2, SFRP5, SFT2D2, SH3BP5L, SH3RF3, SHANK2, SHC2, SHPK, SIK3, SIN3A, SIPA1L2, SLAIN2, SLC12A2, SLC17A6, SLC25A39, SLC25A42, SLC27A1, SLC2A13, SLC31A1, SLC31A2, SLC48A1, SLC4A10, SLC4A3, SLC4A8, SLC4A9, SLC50A1, SLC7A8, SLC9D1, SLCO4C1, SLITRK4, SLMAP, SMAD2, SMAD7, SMARCA1, SMARCC1, SMC6, SMG7, SMYD5, SNRPB2, SNX1, SORCS1, SOS2, SOSTDC1, SOX11, SPATA2, SPECC1L, SPOCK2, SPRY3, SREK1, SRGAP3, SRPK2, SRPK3, SRPRA, SRSF1, SS18L2, ST8SIA2, STK4, STXBP3, STXBP5L, STYX, SULF2, SUSD1, SYDE1, SYNGAP1, SYNPO2L, SYT6, TAC3, TAP2, TARDBP, TBC1D13, TBC1D14, TBL1XR1, TCF12, TEAD1, TECPR2, TENM1, TENT5C, TET2, TET3, TFAP2B, TFEB, TFRC, TIPRL, TJP1, TJP2, TMED1, TMEM143, TMEM163, TMEM184B, TMEM196, TMEM260, TMEM268, TMEM50B, TMEM65, TMEM70, TMEM86A, TNRC6B, TOM1L1, TOMM34, TOMM70, TP53INP1, TP53INP2, TPD52L2, TPD52L3, TRA2B, TRAK2, TRAPPC8, TRIB2, TRIM44, TRPS1, TSEN54, TSHZ3, TTC33, TTL, TUB, TUBD1, TXLNG, U2SURP, UBE2G2, UBE2J1, UBE2K, UBE2O, UBE2W, UNC119B, USP31, USP37, USP54, UTP15, VAT1L, VCF1, VDR, VEGFD, VKORC1, VPS37C, VPS4B, VPS54, WASL, WDFY2, WDFY3, WDR48, WDR81, XK, XPO4, XRCC5, YEATS2, YJU2B, YLPM1, YOD1, YPEL2, YTHDC1, YTHDF1, YTHDF3, YWHAH, ZBTB18, ZBTB34, ZBTB39, ZBTB5, ZBTB7A, ZBTB7C, ZDHHC2, ZDHHC7, ZFAND3, ZFHX4, ZFYVE21, ZKSCAN1, ZNF148, ZNF25, ZNF275, ZNF362, ZNF423, ZNF514, ZNF536, ZNF546, ZNF805, ZNF827, ZNRF3

Column: 1752-0509-7-S3-S6-S1.xls-Sheet1-Unnamed_5
Genes (2067): ABAT, ABCA1, ABCB10, ABCC8, ABCD2, ABCG4, ABHD10, ABHD2, ABHD6, ABI2, ABR, ABTB2, ABTB3, ACACA, ACADSB, ACBD3, ACSL3, ACSM2A, ACSS2, ACTR1A, ACVR1B, ACVR1C, ACVR2A, ACVR2B, ADAM11, ADAMTS18, ADAMTS19, ADAMTS5, ADAMTSL1, ADAT2, ADCY1, ADCY2, ADCY9, ADD3, ADGRA2, ADGRB3, ADGRG1, ADGRG2, ADGRL1, ADGRL2, ADISSP, ADRA2C, ADRB1, AEBP2, AFAP1, AFF1, AFF2, AFF3, AFF4, AFG1L, AFM, AGFG1, AGFG2, AGO1, AGO2, AGO4, AGPAT1, AGPAT3, AGPAT4, AGPAT5, AGRN, AHCYL1, AHCYL2, AJAP1, AJUBA, AKAP1, AKAP11, AKAP12, AKAP13, AKAP5, ALDH1A2, ALG9, ALK, ALPK3, AMBRA1, AMER2, AMMECR1, AMPD3, ANGPTL2, ANK3, ANKIB1, ANKMY2, ANKRD12, ANKRD13A, ANKRD13B, ANKRD17, ANKRD28, ANKRD40, ANKRD50, ANKRD6, ANO1, ANO8, ANOS1, ANTXR2, AP1S1, AP2B1, AP2M1, AP3M1, AP3M2, APC, APOBEC2, APOLD1, APP, APPBP2, AQP2, AQP4, AQP6, AREL1, ARHGAP1, ARHGAP20, ARHGAP21, ARHGAP24, ARHGAP29, ARHGAP31, ARHGAP32, ARHGAP35, ARHGAP36, ARHGAP44, ARHGAP5, ARHGAP6, ARHGEF12, ARHGEF18, ARHGEF3, ARHGEF6, ARID2, ARID4B, ARID5B, ARL4A, ARL5B, ARL6IP5, ARL8A, ARMC1, ARMCX3, ARNT, ARRB1, ARSJ, ARX, ASH1L, ASIC2, ASPNAT, ASPRV1, ATAD1, ATCAY, ATG13, ATG14, ATG2B, ATG9A, ATOH8, ATP10A, ATP11C, ATP13A3, ATP2A2, ATP2B1, ATP2B2, ATP2C1, ATP5MC3, ATP6V0E1, ATP6V1C1, ATP8A1, ATP8A2, ATP9A, ATRN, ATXN1, AUTS2, AVIL, AXIN1, AZIN1, B3GAT1, B4GALT1, B4GALT6, BAHCC1, BAHD1, BAIAP2, BAZ1A, BCAT2, BCL11A, BCL11B, BCL2, BCL2L11, BCL2L13, BCL7A, BCL9L, BCORL1, BDNF, BEND3, BEND4, BEND6, BEST3, BFSP2, BHLHE22, BHLHE41, BICD2, BICDL1, BICRA, BICRAL, BIVM, BLCAP, BLTP3A, BMI1, BMP6, BNIP3L, BOLL, BPNT2, BRD1, BRPF1, BRSK2, BSDC1, BSN, BTBD7, BTG2, BTG3, C11orf24, C11orf68, C11orf87, C18orf54, C1orf198, C1orf21, C1orf210, C1orf226, C21orf91, C2CD2, C3orf62, C5orf15, C6orf47, C6orf62, C6orf89, C8B, CA7, CABLES1, CACFD1, CACNA1E, CACNA1G, CACNA1H, CACNA1I, CACNA2D2, CACNB1, CACNB4, CACNG1, CACUL1, CADM1, CADM2, CADM3, CADPS, CALCOCO1, CALCR, CALN1, CAMK2D, CAMK2G, CAMKV, CAMTA1, CAPN2, CAPRIN2, CAPS, CARD11, CASKIN1, CASZ1, CAV3, CBFA2T2, CBX7, CCDC112, CCDC120, CCDC167, CCDC178, CCDC186, CCDC3, CCDC6, CCDC88C, CCDC92, CCDC9B, CCL13, CCM2L, CCN2, CCND1, CCND2, CCND3, CCNG2, CCNJ, CCNY, CCPG1, CCR7, CCSER2, CD164, CD2AP, CD47, CD5, CD59, CD69, CD81, CD83, CDC25A, CDC37L1, CDC42BPA, CDC42BPB, CDC42BPG, CDC42EP3, CDH1, CDH11, CDH2, CDH20, CDH6, CDIP1, CDK12, CDK19, CDK5R2, CDKN1A, CDKN2AIP, CDR2L, CDV3, CDX2, CDYL, CEACAM19, CELF2, CELSR2, CENPO, CEP170, CEP19, CEP63, CERS6, CFAP77, CHAF1A, CHD1, CHD2, CHD5, CHD9, CHGA, CHIC1, CHKA, CHL1, CHM, CHODL, CHST1, CHST10, CHST12, CHST3, CHSY1, CIAO1, CILK1, CIPC, CIT, CKB, CLASP2, CLCF1, CLCN4, CLDN1, CLDN11, CLEC16A, CLIC1, CLIC4, CLIP1, CLIP4, CLMP, CLNS1A, CLOCK, CLPTM1L, CLTA, CMPK1, CMTM4, CMTM7, CMTR1, CMTR2, CNBP, CNN1, CNNM1, CNNM3, CNOT2, CNOT6L, CNTFR, CNTN3, CNTNAP2, COL13A1, COL24A1, COL4A3, COL6A5, COL8A2, COPS2, COQ10B, COQ2, CORO1C, CPA4, CPEB1, CPEB2, CPEB3, CPEB4, CPLX2, CPNE8, CPSF7, CREB3L1, CREB3L2, CREB5, CREBBP, CREBL2, CREBRF, CRISPLD1, CRISPLD2, CRKL, CRMP1, CRTC2, CSDC2, CSDE1, CSE1L, CSGALNACT1, CSMD1, CSMD2, CSMD3, CSNK1G1, CSRNP1, CSRNP2, CSRNP3, CTBP2, CTIF, CTNNB1, CTNNBIP1, CTNND1, CTSA, CTSB, CTTNBP2NL, CUL4B, CUL5, CWF19L1, CXCL12, CXCR5, CYB561D1, CYB5R4, CYLD, CYYR1, DAAM2, DAB2IP, DAG1, DAPK1, DAPK2, DBI, DBN1, DBT, DCAF8, DCDC2, DCLK1, DCLK3, DCLRE1B, DCP1A, DCTN2, DCTN4, DCUN1D3, DCX, DDAH1, DDHD1, DDIAS, DDX17, DDX3X, DDX5, DDX6, DENND10, DENND11, DENND1B, DENND2C, DENND5B, DENR, DEPDC1B, DESI2, DEUP1, DEXI, DFFB, DGCR2, DGKI, DHCR24, DHDDS, DIAPH2, DICER1, DIP2B, DIPK2A, DIRAS1, DIRAS2, DIXDC1, DLC1, DLG1, DLG3, DLGAP2, DLL1, DLX5, DLX6, DMRTA2, DMWD, DMXL1, DNAAF9, DNAJB1, DNAJB12, DNAJB5, DNAJC13, DNAJC27, DNM1L, DNM2, DNM3, DNMT3A, DNMT3B, DOCK4, DPP10, DPY19L2, DPYSL5, DR1, DRC12, DRP2, DSTN, DSTYK, DUSP4, DUSP8, DUSP9, DVL2, DVL3, DYDC1, DYRK1A, DZIP1, E2F1, E2F3, E2F7, EBF1, EBF2, EBF3, ECE1, ECE2, ECPAS, EDC3, EDEM1, EEA1, EEF1A2, EFCAB14, EFEMP1, EFHC2, EFNA3, EFNA5, EFNB2, EFR3A, EGFLAM, EGR3, EHD1, EHMT1, EI24, EID1, EIF4EBP1, EIF4G2, ELAPOR2, ELAVL1, ELAVL2, ELAVL3, ELAVL4, ELF5, ELFN2, ELK3, ELL2, ELOF1, EML3, EML5, EMSY, ENHO, EPB41L3, EPB41L4B, EPC2, EPHA3, EPHA4, EPHA7, EPHB3, EPHB6, EPM2AIP1, EPN2, ERC1, ERC2, ERCC4, ERLIN1, ERO1A, ERP44, ETV5, ETV6, EVI5, EZH1, F12, F13A1, F2R, FAF2, FAIM2, FAM110B, FAM120C, FAM169A, FAM216B, FAM217B, FAM219A, FAM219B, FAM3C, FAM53A, FAM53B, FAM53C, FAM76A, FAM78A, FAM81A, FARP1, FAT3, FAT4, FBXL14, FBXL16, FBXL7, FBXO31, FBXO8, FBXW4, FBXW7, FCHO2, FEM1C, FGD5, FGF9, FHDC1, FHIP2B, FHL3, FIGNL2, FKBP5, FLG2, FLNB, FLOT2, FMNL2, FMR1, FNBP4, FNDC3A, FNDC3B, FNDC5, FNIP1, FOXC1, FOXF1, FOXJ1, FOXJ2, FOXP1, FOXP2, FOXRED2, FRAS1, FREM2, FRK, FRMD6, FRY, FSTL1, FSTL4, FUBP1, FYN, FZD4, FZD7, G3BP2, G6PC1, GAB3, GABRA4, GABRB2, GABRB3, GALNT10, GALNT2, GALNTL6, GAN, GARRE1, GATA6, GATAD2A, GBP1, GCLC, GCLM, GCNT1, GCNT2, GDA, GDF6, GET4, GID4, GIGYF2, GIPC2, GIT1, GIT2, GJA1, GJA3, GJC1, GK5, GLE1, GLI2, GLS, GLUL, GNAI3, GNAO1, GNAQ, GNAT1, GNB5, GNG12, GNG2, GNPTAB, GNS, GOLGA3, GOLGA7, GOLGB1, GOSR1, GPA33, GPAM, GPATCH2L, GPATCH8, GPBP1L1, GPC1, GPC3, GPCPD1, GPHN, GPM6B, GPR137B, GPR137C, GPR155, GPR158, GPR22, GPR3, GPR88, GPRASP2, GPT2, GPX6, GPX7, GRAMD2B, GRB10, GRB2, GREB1, GRHL3, GRIA1, GRIA2, GRIA4, GRID1, GRIN2A, GRIN2B, GRIN2D, GRM6, GRM7, GSE1, GSKIP, GTPBP1, GTPBP4, GUCY1A2, GULP1, GXYLT1, HAND1, HAPSTR1, HAS3, HBEGF, HBP1, HCN4, HDAC4, HDLBP, HEG1, HGSNAT, HIC1, HIF1A, HIF3A, HIP1, HIPK2, HK1, HK3, HLA-DOA, HLCS, HLF, HMGA2, HMGB2, HMGCLL1, HMGN3, HMGXB4, HNF1B, HNF4G, HNRNPA2B1, HNRNPD, HNRNPDL, HNRNPUL2, HOOK1, HOXA10, HOXA3, HOXA4, HOXA5, HOXB3, HOXC5, HOXC9, HOXD10, HP1BP3, HPCAL4, HPS5, HRH1, HS6ST2, HSF4, HSPA12A, HSPA8, HTR3D, HTRA2, HTT, HYCC1, HYCC2, ICE1, ID2, IDH1, IDH2, IFT20, IGDCC3, IGDCC4, IGF1R, IGF2BP1, IGFBP5, IKZF3, IKZF4, IL12A, IL13, IL17RD, IL23A, ILRUN, INO80D, INPP5A, INPP5B, INSIG1, INSR, INTS2, INTS6, IP6K1, IPO5, IPO8, IPPK, IQSEC2, IRAG1, IRF2BP2, IRF9, ISL2, ITFG1, ITGA10, ITGA4, ITGA5, ITGA9, ITGB8, ITM2C, ITPK1, ITPR1, ITPR2, ITPRIP, ITSN1, JADE3, JAG1, JAZF1, JCAD, JDP2, JMJD1C, JMJD8, JMY, JOSD1, JPH1, JPH3, JPT1, JUND, KANK2, KANSL1, KAT2B, KAT6A, KAT6B, KBTBD4, KBTBD6, KCMF1, KCNA1, KCNA2, KCNA4, KCNA6, KCNAB1, KCND1, KCND2, KCNJ14, KCNJ3, KCNK2, KCNK3, KCNMA1, KCNMB2, KCTD15, KCTD16, KCTD7, KDELR1, KDELR3, KDM1A, KDM1B, KDM4A, KDM4C, KDM5A, KDM5C, KDM6B, KIAA0232, KIAA0513, KIAA0930, KIAA1549, KIAA1549L, KIAA1755, KIF16B, KIF19, KIF1A, KIF1B, KIF26A, KIF2A, KISS1, KITLG, KLC2, KLF10, KLF13, KLF3, KLF9, KLHL10, KLHL17, KLHL18, KLHL2, KLHL20, KLHL24, KLHL28, KLHL3, KLHL32, KLHL42, KLHL7, KLHL9, KMT2C, KMT2E, KPNA1, KPNA2, KPNA4, KPNA6, KPNB1, KRT72, KRT80, KY, LAMA1, LAMA3, LAMC1, LAPTM5, LARP4B, LCLAT1, LCP1, LDLRAD4, LEMD2, LEMD3, LENG8, LEPR, LFNG, LHFPL2, LHFPL3, LHFPL4, LHX8, LIF, LIMCH1, LIMK2, LIN28A, LIN54, LIN7C, LIN9, LINGO1, LIPG, LMBR1, LMO3, LMOD1, LMOD3, LMTK1, LMTK3, LMX1A, LNPK, LNX2, LONRF3, LPIN2, LRP12, LRP2, LRP4, LRP5, LRP6, LRP8, LRRC1, LRRC15, LRRC4, LRRC59, LRRTM3, LRRTM4, LSM5, LSMEM2, LTN1, LUC7L3, LURAP1L, LUZP1, LYN, LYST, LYVE1, LYZL4, M6PR, MACF1, MAFG, MAGI2, MAGI3, MAL2, MAMDC2, MAML1, MAN1A2, MAN1C1, MAN2A1, MAP1B, MAP2K1, MAP2K4, MAP2K7, MAP3K1, MAP3K13, MAP3K14, MAP3K20, MAP3K3, MAP3K4, MAP3K5, MAP4K2, MAP7, MAP7D1, MAPK1, MAPK10, MAPK1IP1L, MAPK4, MAPK6, MAPK8IP1, MAPK8IP3, MAPKAPK2, MAPRE2, MAPRE3, MARCHF5, MARCHF6, MARCHF7, MARCHF8, MARCKS, MARK1, MAST3, MAX, MBD2, MBD6, MBP, MBTPS1, MCEMP1, MCF2L, MCU, MEAF6, MECOM, MED12L, MED13, MED17, MEF2A, MEF2C, MEF2D, MEGF10, MEGF9, MEIS1, METAP1, METTL9, MEX3B, MFAP3L, MFHAS1, MFN2, MFSD11, MFSD6, MGAM, MGAT4A, MGAT4B, MGLL, MIA3, MICOS10, MID1, MIER1, MINAR1, MINK1, MIPOL1, MITF, MKLN1, MLLT1, MLLT3, MLLT6, MLX, MLXIP, MMAB, MON2, MPDZ, MPP1, MPZL1, MRPL49, MRTFB, MSANTD2, MSI1, MSI2, MSL2, MSMO1, MSX2, MTCH1, MTCL2, MTDH, MTF1, MTF2, MTFR1, MTMR6, MTMR7, MTMR8, MTOR, MTSS2, MTURN, MXD1, MXD4, MYCN, MYF5, MYL9, MYLK4, MYO15A, MYO1B, MYO1D, MYOD1, MYORG, MYRF, MYRIP, MYT1L, N4BP1, NAA25, NAA30, NAB2, NABP1, NAMPT, NANOS1, NAP1L1, NAPEPLD, NATD1, NAV1, NAV2, NBEA, NCALD, NCAN, NCBP2, NCBP3, NCEH1, NCK1, NCK2, NCKAP5, NCOA1, NCOA3, NCOA7, NCS1, NDFIP1, NDST1, NECAB3, NEFH, NEFL, NEGR1, NEO1, NET1, NEUROD1, NEUROD2, NEUROD4, NEXMIF, NF1, NFAT5, NFE2L1, NFIB, NFYB, NHLH1, NHLRC3, NIPA1, NIPAL3, NKAIN1, NKD1, NKRF, NKTR, NKX2-2, NLGN4X, NLGN4Y, NMNAT1, NMT1, NMT2, NOL12, NOTCH3, NOVA1, NPAS2, NPAT, NPTX1, NR2C2, NR2F2, NR3C1, NR3C2, NR4A2, NR5A2, NRARP, NREP, NRIP1, NRN1, NRP1, NSD3, NSG1, NSL1, NT5DC2, NT5DC3, NTAQ1, NTF3, NTN4, NTRK2, NTRK3, NUBPL, NUDCD3, NUDT10, NUFIP2, NUP160, NUP50, NXF1, NXPH4, NXT2, NYAP2, OLFML2A, ONECUT2, OPCML, OPRL1, ORC6, ORMDL2, OSBP2, OSBPL10, OSBPL2, OSBPL3, OSBPL5, OSBPL8, OSER1, OSTM1, OTUD3, OTUD4, OTUD6B, OTUD7B, OTX1, OVOL1, OXSR1, PAN3, PANK3, PANX2, PAPOLG, PAQR3, PARPBP, PAX2, PAX3, PAX8, PAX9, PAXBP1, PBX3, PCARE, PCDH10, PCDH11X, PCDH11Y, PCDH17, PCDH8, PCDH9, PCDHA11, PCDHA12, PCDHA2, PCDHA3, PCDHA5, PCDHA7, PCGF5, PCLO, PCMTD1, PDCD10, PDCD1LG2, PDCD4, PDCD6IP, PDCL, PDE10A, PDE11A, PDE4D, PDE5A, PDGFA, PDGFC, PDIK1L, PDLIM2, PDLIM3, PDLIM5, PDPK1, PDXDC1, PEA15, PEAK1, PEG10, PELI1, PELI2, PEX5, PGAP1, PGK1, PGM2L1, PGP, PGRMC1, PGRMC2, PHACTR2, PHACTR4, PHC2, PHC3, PHF20L1, PHF21A, PHF21B, PHF3, PHF8, PHLDB1, PHLDB3, PHLPP2, PI4K2A, PI4KB, PIAS2, PICALM, PID1, PIGX, PIK3C2B, PIK3R3, PIP4K2A, PIP4K2B, PIP4K2C, PIP5KL1, PISD, PKP4, PLA2G15, PLAG1, PLAGL1, PLCB1, PLCD4, PLCG1, PLCL2, PLCXD3, PLEKHA3, PLEKHA5, PLEKHG1, PLEKHG3, PLEKHH2, PLEKHO2, PLLP, PLOD1, PLP1, PLPBP, PLPPR2, PLS1, PLXNA1, PLXNA4, PMEPA1, PNKD, PODXL, POLDIP2, POLR3G, POMT2, POU3F1, PPARA, PPARGC1A, PPFIA3, PPM1B, PPM1E, PPP1R12A, PPP1R12B, PPP1R12C, PPP1R13B, PPP1R16B, PPP1R1B, PPP2CA, PPP2CB, PPP2R5C, PPP6R2, PPP6R3, PRADC1, PRAF2, PRDM1, PRDM10, PRDM2, PRDM4, PRELP, PRICKLE4, PRIMA1, PRKAA1, PRKAB1, PRKAB2, PRKACB, PRKAR1A, PRKAR2A, PRKCI, PRKD1, PRKG1, PROSER1, PRR15, PRR27, PRRC2B, PRRT3, PRRX1, PRTFDC1, PRUNE2, PSD3, PSIP1, PSMD2, PSMD5, PSMF1, PTAR1, PTGDR, PTGER3, PTGFR, PTGR3, PTK2, PTMS, PTN, PTPDC1, PTPN2, PTPN4, PTPN5, PTPRE, PTPRG, PTPRJ, PTPRO, PTPRT, PUM2, PWWP2A, PXN, QKI, QNG1, QSER1, QTMAN, R3HDM2, RAB11FIP1, RAB11FIP3, RAB1A, RAB22A, RAB33B, RAB35, RAB3IP, RAB7A, RAB8B, RABEP1, RABGAP1, RAD23B, RAD9A, RAI1, RAI14, RAI2, RALA, RALB, RALGAPB, RALGPS1, RANBP10, RANBP3, RANBP9, RAP1A, RAP1GAP2, RAP2A, RAP2B, RAPGEF5, RAPGEFL1, RASAL2, RASD2, RASL11B, RASL12, RASSF1, RASSF2, RAVER1, RAVER2, RB1, RB1CC1, RBFOX2, RBFOX3, RBM15B, RBM26, RBM27, RBM47, RBM7, RBMS1, RBMS3, RBSN, RC3H1, RCAN2, RCC2, RCOR1, RCOR2, RDH10, RECK, REEP1, RELL2, RELN, REPIN1, REPS2, RETREG2, REV1, RFWD3, RFX7, RGL1, RGS16, RGS2, RGS6, RGS7BP, RHNO1, RHOB, RHOBTB3, RHOC, RHOU, RIC8A, RIC8B, RICTOR, RIMBP2, RIMKLA, RIMKLB, RIMOC1, RIMS2, RIMS3, RMDN3, RNASE6, RNF10, RNF114, RNF125, RNF126, RNF138, RNF139, RNF141, RNF145, RNF152, RNF169, RNF180, RNF208, RNF214, RNF24, RNF40, RNF43, ROCK2, ROR1, ROR2, RPA4, RPGRIP1L, RPP14, RPRD1B, RPS6KA1, RPS6KA5, RPS6KC1, RRP15, RSBN1, RTKN2, RTL6, RTN1, RTN3, RUBCN, RUFY3, RUNX1T1, RWDD4, RXRA, RYBP, RYR2, RYR3, S100B, S1PR2, SACS, SAMD12, SAMD5, SAMD8, SAMTOR, SASH1, SASH3, SATB2, SC5D, SCAF11, SCAMP1, SCG3, SCHIP1, SCML2, SCML4, SCN1B, SCN2A, SCN2B, SCN3A, SCN3B, SCN9A, SCRN1, SCRT1, SDC2, SDR16C5, SDR39U1, SEC23A, SEC62, SEL1L, SELENON, SELP, SEMA3A, SEMA3B, SEMA4B, SEMA4C, SEMA4D, SEMA4F, SEMA5A, SEMA6A, SEMA6B, SENP1, SENP2, SENP6, SEPTIN10, SEPTIN3, SEPTIN7, SERPINE1, SERTAD2, SERTM1, SESN2, SFXN2, SFXN3, SGK1, SGK3, SGTB, SH2B3, SH2D1B, SH3BP5, SH3BP5L, SH3GL1, SH3PXD2A, SH3PXD2B, SH3TC2, SHANK2, SHANK3, SHB, SHC1, SHISAL1, SHPK, SHROOM2, SHROOM3, SIDT2, SIGLECL1, SIK3, SIKE1, SIM1, SIM2, SIN3A, SIPA1L2, SKP1, SLAIN2, SLC11A1, SLC12A2, SLC12A5, SLC12A6, SLC16A2, SLC17A6, SLC19A2, SLC1A1, SLC1A5, SLC20A2, SLC24A3, SLC25A22, SLC25A27, SLC25A36, SLC25A42, SLC26A9, SLC2A13, SLC2A3, SLC2A4RG, SLC30A4, SLC30A8, SLC31A1, SLC35A1, SLC35A2, SLC35A3, SLC35A4, SLC35B4, SLC35C1, SLC37A3, SLC38A1, SLC39A10, SLC39A13, SLC40A1, SLC43A1, SLC45A3, SLC46A3, SLC4A10, SLC4A3, SLC4A4, SLC4A8, SLC5A3, SLC5A7, SLC6A1, SLC6A17, SLC6A20, SLC6A8, SLC6A9, SLC7A11, SLC7A8, SLC8A1, SLC8A2, SLC8A3, SLC9A2, SLCO4C1, SLITRK1, SLMAP, SLTM, SLX4, SMAD2, SMAD6, SMAD7, SMAP2, SMARCA1, SMARCB1, SMARCD1, SMC6, SMG7, SMIM14, SMIM15, SMIM21, SMIM8, SMOC1, SMURF1, SMYD4, SNAP25, SNAP91, SNCAIP, SNCB, SNN, SNX1, SNX10, SNX16, SNX21, SNX25, SNX27, SNX33, SNX9, SOCS5, SOCS6, SOFU1, SORBS1, SORCS1, SORCS3, SORL1, SOS1, SOS2, SOSTDC1, SOWAHC, SOX11, SOX12, SOX2, SOX5, SOX9, SP3, SP7, SPATA16, SPATA2, SPHK2, SPIRE1, SPOCK2, SPOPL, SPRY1, SPRY2, SPRY3, SPRY4, SPSB1, SPTBN1, SPTSSB, SPTY2D1, SRGAP3, SRPK2, SRPRA, SRSF1, SRSF11, SRSF2, SRSF3, SRSF8, SS18, SS18L1, SS18L2, SSH2, SSR1, SSX2IP, ST18, ST3GAL2, ST6GALNAC3, ST6GALNAC4, ST8SIA3, ST8SIA4, STAC2, STAG1, STAG2, STAMBP, STARD13, STARD7, STAU2, STK11, STK17A, STK36, STRIP2, STRN3, STX17, STX1B, STX5, STXBP3, STXBP5L, STYX, SULF2, SURF4, SUSD1, SUZ12, SV2A, SWT1, SYN3, SYNCRIP, SYNDIG1, SYNE1, SYNE2, SYNGAP1, SYNJ1, SYNPO2L, SYPL2, SYVN1, TAB3, TAC3, TACC1, TADA1, TADA2B, TAF7L, TAFA5, TAGAP, TANC2, TAP2, TARDBP, TBC1D1, TBC1D12, TBC1D22B, TBL1XR1, TBR1, TCEAL4, TCEAL6, TCEANC2, TCF12, TCF19, TCF4, TCF7, TCP11L1, TEAD1, TECPR2, TENM1, TENM4, TENT5C, TET2, TET3, TFAP2A, TFAP2B, TFAP2C, TFAP4, TFEB, TFEC, TFRC, TGFA, TGFB1, TGFB3, THRAP3, TIMM17A, TIMP3, TIPARP, TJAP1, TJP1, TLCD3A, TLCD3B, TLK2, TLL1, TLX2, TM9SF4, TMEM119, TMEM158, TMEM163, TMEM181, TMEM184A, TMEM196, TMEM218, TMEM229B, TMEM25, TMEM250, TMEM268, TMEM50B, TMEM62, TMEM65, TMEM86A, TMF1, TMOD1, TMPO, TMSB4Y, TMX3, TNC, TNFAIP1, TNFRSF8, TNFSF4, TNRC6A, TNRC6B, TNS1, TNS3, TOMM70, TOP1, TOX2, TP53INP1, TP53INP2, TPD52L3, TPPP, TRA2B, TRAK2, TRAPPC14, TRAPPC8, TRHDE, TRIB2, TRIM25, TRIM36, TRIM37, TRIM44, TRIM46, TRIM55, TRIM56, TRIM67, TRIM7, TRMT1L, TRMT6, TRPS1, TSC1, TSHZ3, TSKU, TSN, TSPAN13, TSPAN33, TTBK1, TTC33, TTC39A, TTC39C, TTLL12, TUB, TUBD1, TULP4, TXNIP, TYW3, U2SURP, UBA6, UBC, UBE2D1, UBE2E1, UBE2G2, UBE2J1, UBE2K, UBE2W, UBE3C, UBR1, UBR4, UBXN4, UGDH, UGP2, ULK1, UNC13A, UNC50, UNC5D, UNC79, USF2, USF3, USP10, USP15, USP31, USP37, USP46, USP5, USP6NL, USP9X, UTP15, UXS1, VAMP1, VANGL1, VAT1L, VAX1, VCF1, VDR, VEGFD, VIM, VKORC1, VPS13D, VPS26B, VPS37C, VPS37D, VPS52, VPS54, VSTM4, VWC2L, WAC, WASF3, WBP1L, WDFY2, WDFY3, WDR33, WDR35, WIPF2, WNT4, WSB1, WSCD1, WSCD2, WWC1, WWC3, WWP1, WWP2, XIAP, XK, XKRX, XPO4, XRCC5, XRN1, XRRA1, YAF2, YAP1, YBX2, YES1, YIPF4, YLPM1, YOD1, YPEL2, YPEL5, YTHDC1, YTHDF1, YTHDF3, YWHAH, YWHAZ, ZBTB10, ZBTB18, ZBTB20, ZBTB21, ZBTB34, ZBTB38, ZBTB4, ZBTB47, ZBTB7A, ZBTB7B, ZC3H3, ZC3H6, ZC3H7B, ZCCHC14, ZCCHC2, ZCCHC3, ZDHHC1, ZDHHC17, ZDHHC18, ZDHHC21, ZDHHC23, ZDHHC3, ZDHHC6, ZFAND3, ZFHX3, ZFHX4, ZFP36L2, ZFP64, ZFYVE16, ZFYVE26, ZHX1, ZHX2, ZIC2, ZMAT4, ZNF148, ZNF217, ZNF24, ZNF25, ZNF275, ZNF280B, ZNF280C, ZNF317, ZNF322, ZNF362, ZNF385A, ZNF385D, ZNF395, ZNF423, ZNF444, ZNF449, ZNF503, ZNF512, ZNF512B, ZNF518A, ZNF518B, ZNF536, ZNF592, ZNF607, ZNF618, ZNF629, ZNF644, ZNF652, ZNF654, ZNF655, ZNF664, ZNF704, ZNF71, ZNF747, ZNF76, ZNF800, ZNF804A, ZNF827, ZNF831, ZNHIT6, ZNRF3, ZRANB1, ZSWIM5, ZSWIM8, ZWINT, ZXDB, ZYG11B, ZZEF1

Column: 1752-0509-7-S3-S6-S1.xls-Sheet1-Unnamed_8
Genes (912): ABCG4, ABHD17B, ABHD2, ABL1, ABTB2, ACACA, ACADSB, ACAN, ACER3, ACOX1, ACTR10, ACVR2A, ACVR2B, ADAMTS18, ADAMTS5, ADAMTS6, ADAMTSL1, ADCY3, ADCY9, ADGRA2, ADGRB3, ADGRL1, ADM, AFAP1, AFF1, AFF2, AFF3, AFF4, AFTPH, AGAP1, AGAP3, AGFG1, AGFG2, AGPAT1, AGPAT4, AKAP13, AMMECR1, ANAPC16, ANGPTL2, ANO8, AP1AR, AP1B1, AP3M1, APLN, AQP2, AQP4, ARHGAP28, ARHGAP36, ARHGAP44, ARHGAP5, ARHGEF15, ARHGEF17, ARHGEF3, ARID1A, ARID2, ARID4B, ARL5B, ARMC1, ARMCX3, ATG2B, ATP5MC3, ATP8A1, ATP8B2, ATP8B4, ATP9A, ATRNL1, ATXN1, ATXN3, ATXN7L3, AZI2, B4GALT6, BAHCC1, BAIAP2, BCAT1, BCL11A, BCL11B, BCL2, BCL2L1, BCL2L11, BCL9, BCORL1, BDNF, BEGAIN, BEND3, BEND4, BIVM, BLOC1S6, BMP3, BPNT2, BPTF, BRD1, BRWD1, C11orf87, C19orf73, C1QL3, C1orf21, C1orf50, C1orf56, C6orf62, CA7, CACNA2D2, CALD1, CALN1, CALR, CALU, CAMK2G, CAMLG, CAMSAP1, CAP1, CASK, CBX7, CCDC184, CCDC6, CCDC9B, CCL3, CCM2L, CCN4, CCND1, CCND2, CCNJ, CCNK, CCP110, CD163, CD28, CD4, CD69, CDC14B, CDC25A, CDC34, CDC42BPA, CDC42SE1, CDCA7L, CDH11, CDH13, CDKL2, CDKN1B, CDV3, CDX2, CDYL, CDYL2, CELF2, CEP135, CEP164, CEP250, CEP350, CEP72, CERS6, CHD1, CHD9, CHIC1, CHST1, CIT, CLASRP, CLCF1, CLCN4, CLDN10, CLDN11, CLEC18B, CLEC18C, CLIP1, CLOCK, CMTR2, CNOT6, CNOT6L, CNTNAP1, CNTNAP2, COL1A1, COL1A2, COL24A1, COL3A1, COL6A6, COPS7B, COQ2, CPEB1, CPEB2, CPLX2, CPM, CREB1, CREB5, CREBL2, CREBRF, CREG2, CRTAM, CRTAP, CRYBG3, CS, CSGALNACT1, CSNK1G1, CSRNP2, CTBP2, CTIF, CTNND1, CTNS, CTPS1, CTTNBP2NL, CXCR5, CYB5D1, CYLD, DAP3, DCAF5, DCC, DCDC2, DCN, DCUN1D2, DDX19A, DDX19B, DDX3X, DDX3Y, DHTKD1, DIAPH1, DIAPH2, DICER1, DIP2B, DIXDC1, DKK2, DLG5, DLGAP2, DMXL1, DMXL2, DNAJB1, DNAJB12, DNAJC27, DOCK7, DPY19L2, DYRK1A, E2F3, E2F7, EBF1, EEA1, EEIG1, EFNA3, EFNB2, EIF2B2, ELAVL2, ELF2, ELFN2, EML1, EMSY, ENOX2, EPB41L1, EPB41L3, EPC2, EPHA3, EPHA7, EPM2AIP1, EPN2, EPS15, ERAP1, ERP44, ETS1, EYA4, FAM120C, FAM216B, FAM222A, FAM53B, FAM78A, FAM81A, FAT3, FAXC, FBXO17, FBXW10B, FCHSD1, FGD5, FGF18, FHL3, FIGNL2, FLRT1, FLRT2, FLT1, FNBP4, FNDC3A, FNIP1, FOS, FOXJ1, FOXJ2, FOXP2, FOXQ1, FRAS1, FRMD6, FRY, FRYL, FZD4, FZD9, G3BP2, GAB2, GABRB3, GALC, GAN, GAPVD1, GATA6, GATAD2A, GCC2, GCNT2, GDA, GDF11, GGA3, GID4, GIT1, GIT2, GJA3, GJB7, GLI2, GNG2, GOLGA3, GPCPD1, GPR137, GPR137C, GPRIN3, GRB10, GRHL2, GRIA2, GRIA4, GRID1, GRIN1, GRM1, GRM7, GRPEL2, GSE1, GXYLT1, HAND1, HAND2, HAT1, HCN1, HDAC5, HDLBP, HECW1, HIPK2, HIRIP3, HLF, HMBS, HMGA2, HNRNPD, HNRNPUL1, HOOK1, HOXA11, HOXA5, HOXA7, HOXA9, HOXB6, HOXB7, HOXB8, HOXC13, HOXC5, HP1BP3, HS6ST1, ICE2, ICOS, IGDCC3, IGDCC4, IGF1R, IGF2BP1, IKBKE, IKZF4, IMPDH1, ING2, IPO5, IQGAP2, IQSEC2, ISL2, ITGA3, ITGA4, JAZF1, KCMF1, KCNA1, KCNB1, KCNC4, KCNE3, KCNH8, KCNJ2, KCNJ3, KCNK3, KCTD15, KCTD17, KCTD21, KCTD5, KDM1B, KDM5A, KDM6B, KIAA1549, KIAA1549L, KIRREL1, KITLG, KLF3, KLF9, KLHL18, KLHL2, KLHL31, KPNA4, KPNA6, KRT80, LAMC1, LASP1, LBR, LCORL, LETMD1, LHFPL2, LIF, LIMCH1, LIMD1, LIN28A, LIN7C, LMO1, LMO2, LMO3, LMX1A, LNPK, LRIG2, LRIG3, LRP12, LRP6, LRRC32, LRRTM3, LSM11, LTN1, LURAP1L, LUZP1, LYST, LYZL6, MADD, MAGOHB, MAMDC2, MAML1, MAML3, MAP1A, MAP1B, MAP2K1, MAP2K4, MAP3K1, MAP3K19, MAP3K20, MAP3K3, MAP3K7, MAP4K4, MAP9, MAPK1IP1L, MAPK6, MAPKAPK5, MARCKS, MARK1, MARS2, MB21D2, MBLAC2, MBOAT1, MCC, MECOM, MED13, MED26, MFAP3L, MGA, MGAT4A, MGLL, MID1, MIDEAS, MIEF1, MINK1, MKLN1, MLLT1, MMACHC, MMP14, MNX1, MON1B, MOSPD1, MRPL50, MS4A2, MSI1, MSL2, MTCH1, MTCL2, MTF1, MTF2, MTFR1, MTMR10, MTMR7, MTURN, MXD1, MYCBP2, MYH11, MYLK2, MYO1E, MYOG, MYT1L, NAB1, NAP1L1, NATD1, NAV1, NBEA, NCMAP, NCOA4, NCS1, NEGR1, NEO1, NEUROD2, NEXMIF, NF1, NFAT5, NFE2L1, NFIA, NFIB, NFX1, NHLH1, NKX2-3, NLN, NME4, NMT2, NOL6, NPTN, NPTX1, NR2C2, NRARP, NRAS, NRP1, NRP2, NRXN1, NSG1, NTRK3, NUDT12, NUFIP2, OLFM4, OLFML1, OPCML, OSBPL11, OSBPL3, OSCAR, OSER1, OSMR, OTUD3, OTUD4, OTUD6B, OXSR1, PACRGL, PACS2, PANX2, PARM1, PAX8, PAXBP1, PBX3, PCDH11X, PCDH11Y, PCDHA11, PCDHA12, PCDHA2, PCDHA3, PCDHA5, PCDHA7, PCDHB6, PCGF2, PDCD10, PDCD4, PDCD6IP, PDCL, PDE10A, PDIK1L, PDP2, PDPK1, PDXDC1, PEG10, PGAP1, PGK1, PGM2L1, PGP, PHACTR2, PHC3, PHF20L1, PHF21A, PHF8, PHLPP2, PI4K2A, PIK3R3, PIP4K2B, PIP4K2C, PKDCC, PLA2G15, PLA2G5, PLAGL1, PLAU, PLCXD3, PLEKHA6, PLEKHG7, PLPP6, PLPPR4, PLXDC1, PODXL, POLR3G, POM121, POMT2, POU4F1, PPARA, PPCS, PPM1A, PPM1B, PPP1R12B, PPP1R15B, PPP1R16B, PPP1R3B, PPP2R5E, PPP6R2, PRDM1, PRKAA1, PRKCD, PRKG1, PROSER1, PRUNE2, PSAP, PSD3, PSMF1, PTBP3, PTF1A, PTGR3, PTPN12, PTPRE, PTPRK, PUM1, QSER1, QTMAN, RAB1A, RAB8B, RABGAP1, RAD21, RAD23B, RAI1, RALA, RALGAPA2, RALGAPB, RANBP10, RANBP3, RANBP9, RAP1GAP2, RASGRP1, RASL10B, RASSF2, RAVER2, RBBP7, RCC2, RCOR1, RECK, RER1, REV1, RGS20, RGS6, RGS7BP, RHNO1, RICTOR, RIMKLA, RNF121, RNF125, RNF145, RNF169, RNF182, RNF213, RNF34, RNF44, RORB, RPAIN, RPGRIP1L, RPP14, RPS6KA1, RPS6KC1, RRN3, RSRC2, RTKN2, RTL6, RTN4RL1, RUBCN, RXFP2, S1PR1, SAMHD1, SAMTOR, SASH1, SCAMP1, SCHIP1, SCML4, SCN11A, SCN3B, SCRT1, SEC24C, SEL1L, SEMA3A, SEMA3B, SEMA3C, SEMA4C, SEMA6A, SENP1, SENP6, SEPTIN3, SERPINE1, SERTAD2, SESN2, SH2B3, SH3RF3, SHB, SIAH1, SIRT3, SLAIN2, SLC12A2, SLC12A5, SLC16A12, SLC19A2, SLC25A22, SLC25A3, SLC2A12, SLC31A1, SLC31A2, SLC37A3, SLC39A10, SLC4A8, SLC6A1, SLC6A17, SLC7A11, SLC8A1, SLC8A2, SLC8A3, SLC9A8, SLITRK1, SMAD2, SMARCC1, SMARCD1, SMCHD1, SMOC1, SNAP91, SNX16, SORCS1, SORCS3, SOS1, SOWAHA, SOX11, SOX12, SP5, SP8, SPECC1L, SPINDOC, SPIRE1, SPMIP2, SPOCK3, SPRY3, SPRYD3, SPTBN1, SRGAP1, SRPK2, SRSF1, SRSF11, SRSF3, SS18L1, SSH2, SSR1, SSX2IP, ST6GALNAC6, ST7L, ST8SIA3, ST8SIA4, STATH, STC2, STK4, STRN4, STX12, SUSD5, SWT1, SYDE2, SYNGAP1, SYNGR1, SYNPO2, SYNRG, TAB3, TADA2B, TAF7L, TAFA5, TANC1, TANC2, TARDBP, TBC1D1, TBC1D14, TBC1D2B, TBC1D4, TBR1, TCF4, TEAD1, TENM4, TET2, TET3, TEX19, TFAM, TFRC, TGFBRAP1, THAP3, TLK2, TLR7, TM9SF3, TM9SF4, TMEM121B, TMEM143, TMEM165, TMEM184B, TMEM196, TMEM260, TMEM47, TMEM64, TMEM87A, TMEM94, TMF1, TMPRSS4, TMX3, TNC, TNF, TNFAIP1, TNRC6A, TNRC6B, TNS1, TOGARAM1, TOM1L1, TP53INP2, TPD52, TRABD, TRAK2, TRANK1, TRAPPC8, TRHDE, TRIL, TRIM71, TRIM9, TRPM3, TSC1, TSC22D2, TSHZ1, TSN, TSPAN12, TTC39A, TULP4, TXLNA, TXLNG, TXN2, TXNDC12, TXNIP, U2SURP, UBE2J1, UBE3C, UHRF2, UNC5C, USF2, USF3, USP15, USP54, USP6NL, USP9X, UTP15, UXS1, VAMP7, VAX1, VCF1, VPS37C, WBP2, WDR37, WDR47, WIPF2, WNT4, WSB1, WTAP, WWC3, XIAP, XPO7, XRN1, YBX2, YOD1, YTHDC1, YTHDF2, YWHAB, YWHAG, YY1, ZBTB34, ZBTB39, ZBTB4, ZBTB47, ZC3H13, ZC3H6, ZC3HAV1, ZCCHC14, ZCCHC3, ZDHHC17, ZDHHC21, ZDHHC7, ZFHX3, ZFHX4, ZFP14, ZFP30, ZFP82, ZIC3, ZKSCAN8, ZNF148, ZNF200, ZNF248, ZNF275, ZNF280B, ZNF282, ZNF286A, ZNF287, ZNF329, ZNF362, ZNF418, ZNF423, ZNF440, ZNF449, ZNF512B, ZNF518B, ZNF562, ZNF563, ZNF618, ZNF629, ZNF654, ZNF699, ZNF730, ZNF740, ZNF800, ZNF831, ZXDC
